Paper: PMC3508715
Source: Rummagene, which extracts columns of genes from supplementary tables. Genes are given as human symbols even where the study used another organism, and not in the table's order.

Column: v1.xml-Table-Gene_Name
Genes (12): AKAP1, AKAP10, AKAP12, AKAP13, AKAP5, AKAP6, AKAP7, AKAP9, PDE4DIP, PIK3CG, SYNM, TNNT2
